Source: Rummagene, which extracts columns of genes from supplementary tables. Genes are given as human symbols even where the study used another organism, and not in the table's order.

Genes (88): UFD1, FBXO21, SLC7A13, NXPH1, KLHL40, BTBD6, MGRN1, ASB2, DDB1, ZBTB35, PHC2, GLMN, UGT3A1, RAB40B, USP28, FAAP24, PDZRN4, ATXN3, TNFAIP3, RNF40, USP25, DCAF4L1, ZBTB24, TRIM4, FBXL3, FBXO2, ASB4, LRRC28, OTUD6A, RNF25, RNF34, CDC16, DCAF4, OTUB1, TRIM21, GSTT1, TRIM15, DCAF12L1, ZBTB43, TRIM32, ASB6, TRAF5, ZBTB48, FBXL12, KCTD13, ZBTB10, GNB2, ASB10, KLHL34, ABTB2, DCAF4L2, RIPK1, DCAF7, FBXL19, BAP1, TRAF3IP2, PSMD2, TRIM52, DCAF5, PML, FBXL18, DBH, RNF10, USP26, NFE2L1, MARCHF10, BTRC, CUL4B, FBXO44, TRIM3, CACNG7, TRAF2, UBB, MPND, DCAF11, ZBTB20, PAN2, CDC20, TRIM69, RNF111, TRAF6, LZTR1, CNTN2, NEURL1, VHL, FBXW11, BCL6B, PATZ1
Column: sph006172411st4.xlsx-NLR_retesting-supplementary_table_4_NLR_values_obtained_in_the_retesting_experiments_with_the_selected_UPS_factors

Genes (80): DDB1, ZBTB48, FBXL18, FBXL19, OTUD6A, USP25, RNF111, ASB4, ASB10, TRIM69, GNB2, TNFAIP3, VHL, TRAF2, BTRC, BTBD6, MPND, RIPK1, SLX4, KCTD13, DCAF4L1, DCAF7, ZBTB10, TRIM52, MARCHF10, BAP1, ZBTB43, DCAF12L1, UFD1, RNF25, CDC20, BCL6B, FBXO44, KLHL40, DCAF4L2, FBXL12, ASB2, TRIM3, ASB6, TRAF6, PATZ1, ABTB2, ATXN3, PML, FAAP24, MGRN1, RNF34, TRIM15, ZBTB14, TRAF5, USP26, FBXO2, KLHL34, ZBTB20, TRIM4, RNF40, RAB40B, PDZRN4, TRAF3IP2, GLMN, FBXW11, CUL4B, NEURL1, DCAF11, ZBTB24, PHC2, PAN2, RNF10, FBXL3, TRIM21, FBXO21, USP28, LZTR1, PSMD2, UBB, TRIM32, CDC16, DCAF5, OTUB1, DCAF4
Column: sph006172411st4.xlsx-NLR_retesting-Unnamed_47; sph006172411st3.xlsx-liste_of_selected_factors-list_of_factors_selected_for_validation

Genes (80): ASB10, VHL, ZBTB43, TRIM3, FAAP24, KLHL40, FBXO21, BTBD6, FBXL19, LRRC28, GSTT1, TRIM21, FBXL3, DCAF4L1, MGRN1, USP26, UBB, PDZRN4, ASB6, DDB1, TRIM15, FBXO2, ZBTB10, RNF10, CDC20, TRIM69, SLC7A13, DCAF7, KLHL34, PAN2, TRIM52, PSMD2, DCAF4L2, USP28, KCTD13, CDC16, RNF34, LZTR1, RNF111, ASB4, NEURL1, USP25, BTRC, FBXW11, ASB2, TRAF2, TNFAIP3, RNF25, GNB2, ZBTB24, TRAF6, ZBTB48, TRAF5, MPND, GLMN, OTUD6A, TRIM4, ATXN3, RAB40B, DCAF11, ABTB2, BAP1, CUL4B, CACNG7, FBXL12, NFE2L1, FBXO44, ZBTB20, UFD1, BCL6B, TRIM32, DCAF12L1, DCAF5, UGT3A1, RNF40, PML, PATZ1, TRAF3IP2, DCAF4, NXPH1
Column: sph006172411st4.xlsx-NLR_H1N1_MZ-supplementary_table_4_NLR_values_obtained_in_the_retesting_experiments_with_the_selected_UPS_factors_with_MZ

Genes (1097): RHOBTB3, ASB8, OBI1, SENP3, KLHL10, CIAO1, ZMYND11, MARCHF1, STRN4, KLHL32, KLHL8, WDR45B, USP17L29, OTUB2, KDM2B, PCGF5, ABTB2, WDFY2, UBE4B, RNF19A, USP2, BTBD6, ZBTB22, RNF24, DYNC1I1, WDR59, CDC20, KLHL34, RFPL1, USP1, ARPC1B, TRIM44, CISH, ATRX, ATG10, BIRC7, NUP62, TRIM17, WDR24, TRIM21, ASB2, WDR88, DAW1, RNF4, SMU1, PPARA, LZTR1, BTBD10, FBXL5, KDM5D, RHOBTB2, IVNS1ABP, RFFL, ELOB, FBXO47, COPA, BACH1, JADE1, MID2, CCIN, RNF14, LITAF, PPP2R2C, RNF114, TRIM25, HECW1, RNF139, RNF8, TRIM8, DPH7, USP30, GAN, PCMTD2, NEURL2, PCGF1, COPS5, ASB7, KBTBD8, TRIM4, SPOP, MDM2, RNF217, ASB5, NAE1, WDR25, AKTIP, KLHL3, WDR64, RNF152, ZBTB14, PEX2, FBXO41, TNFAIP1, ZFP91, BUB3, BARD1, BIRC6, MUL1, UBA1, TRIM32, USP35, MARCHF4, UBE2E2, ZFTRAF1, SKP2, PAK1IP1, LTN1, DPF1, RNF31, BAZ1A, DZIP3, ABTB3, ZBTB40, PPP2R2B, TLE4, PREB, MAEA, WDR3, RNF166, FBXO30, USP38, UBE2QL1, XIAP, FBXO43, RNF207, AMBRA1, RBCK1, USP28, ASB9, DPF2, FBXO11, ZFYVE19, LRRC41, CDCA3, TRIM64B, RAB40A, GNB4, RNF128, ZFPL1, USP17L10, CBLC, FBXO36, WIPI2, FBXL7, WDR41, WDR72, HECW2, FBXW2, SH3RF2, RNF186, ARIH1, ANAPC1, ANAPC7, ZBTB10, PAN2, HERC4, CHD4, DTX4, DPF3, WDR97, CBX4, DNAI1, SAE1, ZBTB17, FBXO45, POC1B, NEDD1, MGRN1, PRKN, RNF157, OTUD4, ZBTB3, WDR37, USP3, KLHL42, ZBTB8A, USP12, FBXL15, PHIP, CORO2B, BTBD18, PCMTD1, NOL10, RNF103, PDZRN3, UCHL5, RNFT2, WWP2, USP47, LNX2, CCNF, RNF182, TRIM64C, BTBD9, PCGF6, ATG5, RNF133, BTBD19, PPIL2, TRIM48, KCTD21, WDR13, FBXW10B, RNF25, TRIM41, UBE2V1, ZNF280B, ATG16L1, WDR86, SETMAR, RAB40AL, UBE3C, FBXO10, SHPRH, RANBP2, EFCAB8, MED8, ZC3H12A, TRIM63, WDR38, PARP11, RPTOR, SMURF1, PIAS1, TRIM62, MKRN2, DCAF17, PSMD7, WDFY4, USP31, NWD1, KLHL22, ASB16, USP18, UBE2J1, FBXO44, CHFR, SART1, ZBTB5, WDR1, TRIM74, COPS6, CORO1B, BACH2, BCL6B, SENP2, UBE2H, RNF44, TRIM9, CUL9, TRAIP, USP51, RFPL2, UBE2G2, TRIM51, ATXN3, ZBTB39, UBE2W, ANAPC13, RNF144B, MTMR8, ABTB1, TRIM45, BTBD1, OTUD6B, HECTD2, RBBP7, NEDD4L, TRIM71, HECTD1, SH3RF3, FBXW5, TRIM34, ZBTB26, UBOX5, RNF150, RNF212, USP42, FBXO24, BIRC3, NHLRC1, ZBTB1, MPND, TRIM61, NOSIP, UBE2L3, KAT6A, TRIM39, SCAF11, UBE2D3, FBXO39, ERCC8, HDAC4, KCTD3, TRIM69, DCAF7, MSL2, TAF5, KBTBD3, SSR3, UBE3A, NACC2, RNF170, PRPF8, BTRC, USPL1, KLHL13, FBXO34, UHRF2, RAB40B, ZNRF3, NEURL3, GPR75-ASB3, SENP8, FBXL6, ZBTB43, ATG16L2, ZBTB48, KLHL18, TRIM13, NEURL1B, RNF39, ZMIZ1, MARCHF8, SYVN1, ELP2, GNB3, TRIM73, USP17L30, ANAPC4, VPS8, KBTBD7, IBTK, LONRF2, STXBP5, AHI1, RNF222, FBXO22, RNF149, PIAS4, CBL, KDM2A, UBE2N, USP17L17, UBE2I, TRIM60, COP1, ING1, TRIM68, FBXL8, MEX3B, MARCHF9, ZBTB38, FBXL2, RC3H2, MKRN1, RNF7, MARCHF3, USP5, SENP7, ARPC1A, ZRANB1, FBXO5, ASB3, SOCS5, TRIM40, TRIM11, TRIM6, DCAF13, RNF19B, GNB2, PIAS2, RNF224, TRIM56, PPP2R2D, WDR4, TRIM16, BCL6, BTBD3, UBE2G1, SEC31B, TBL1X, ZBTB7C, ANKIB1, RFPL4B, RNF180, PRPF19, SPAG16, CDC23, TLE3, KLHL12, DDB2, PWP1, KCTD13, HERC1, SLX4, USP13, RC3H1, KLHL25, WDR48, KBTBD12, PCGF2, WDSUB1, CDC34, FBXL14, AHCTF1, KBTBD13, BTBD7, AAMP, ASB4, GNB1, RFPL4A, UFC1, SEC13, JOSD1, JOSD2, USP53, DNAAF10, ZBTB41, TOPORS, RNF113A, FZR1, TRAF7, STUB1, USP49, ASB10, ZNRF1, USP17L18, WDR81, FBXO17, RNF41, FBXL19, RNF144A, WDR54, FBXO2, TRIM35, RNF5, KBTBD4, RNF111, PML, DTX2, RNF115, TRIM47, WDR55, CORO1A, TBL3, FBXO27, MEX3D, RBX1, DTX1, FBXO25, RNF6, OTUD1, CFAP44, USP15, CBLL2, TLE6, RNF40, ZNRF4, KLHL4, ZBTB47, UBA6, KBTBD6, KMT2C, UBE2A, DCAF11, RNF43, DIDO1, AREL1, USP10, TRAF5, DDB1, CCNB1IP1, CADPS2, TRIM3, SKP1, RNF113B, ZNF106, USP44, RNF38, RNF10, KDM5C, FYCO1, PCGF3, EED, CORO7-PAM16, SENP1, TMEM129, RFPL3, LRWD1, PJA1, HLTF, UBA3, WDR12, TRIM38, ANAPC11, UNKL, MIOS, ZBTB12, WDR31, RBBP5, MDM4, DCAF16, KATNB1, ZBTB21, BRCA1, PAFAH1B1, GEMIN5, RFWD3, DCAF4, WDR44, RNF20, CUL5, KLHL29, TBC1D31, NEURL1, ING5, UBE2Q1, TRIML1, UBE2NL, TAF3, KLHL36, TRAF4, ZBTB37, USP17L12, WDR82, ASB17, ZBTB49, PLAA, FBXW9, GMCL1, TRIM66, DNAI2, KLHL9, NEDD4, KDM5A, KLHL14, DNAI3, RNF17, BIRC2, TRAF6, WDR36, MTF2, PSMD14, FBXO9, FBXW4, TRIM37, KLHL41, WDR89, RABGEF1, TRIM59, GRWD1, MYCBP2, ASB6, RNF130, KLHL31, DCAF12L1, KCTD5, KCMF1, WWP1, UFSP1, YOD1, DYNC1I2, FBXO31, UTP4, RNF26, KLHL21, TRIM10, PHRF1, FBXO4, MARCHF5, MIB1, GZF1, VPS41, USP36, EML4, ENC1, UBE2B, PEX12, RAG1, ING2, WDR26, CUL1, USP17L23, CPSF1, ZMIZ2, BTBD8, CYLD, OTUD5, TRAF3IP2, BRWD3, TRIM46, PJA2, RNF187, DCAF1, UBR2, WDR53, LNX1, TRIM31, NFXL1, ZBTB34, UBE2S, WDR91, GTF3C1, RNF2, UBE2Z, FBXL4, RNF183, KLHL28, RSPRY1, LOC102724159, USP32, UBE3D, CDC20B, USP43, PEX10, TRIM2, USP17L21, CDC16, WDR5B, RACK1, PHF21A, ATXN3L, NSD1, DTL, CUL7, NLE1, ZBTB11, RNF141, WDR90, USP19, TRIM5, TRAF3, UBE2Q2, MAPKBP1, TRIM52, SKIC8, FBXL17, THOC3, UBE2T, VPS18, ZFAND5, BRCC3, ZBTB42, DYNC2I2, USP17L20, EML6, DCAF4L2, RNF168, USP26, FBXO46, RNFT1, KLHL1, RNF145, RNF169, DTX3L, FBXO32, KLHL20, MOCS3, KLHL26, USP17L26, TRIP12, UBE2L6, TRIM23, ZBTB25, PHF10, JADE2, PPARG, PRPF4, FBXO40, CDC26, FBXL20, SPOPL, PAAF1, TNFAIP3, TRIM42, CSTF1, IFT172, USP17L13, FBXW12, WDR6, KLHL6, RNF208, SEC31A, PPP2R2A, TTC3, FBXO42, STRAP, RAPSN, PDLIM2, TRPC4AP, NBEAL2, ING3, FEM1B, TRIM58, MEX3C, UCHL1, RCHY1, ZBTB45, USP6, EML3, ANAPC2, KCTD6, UBR3, USP17L5, USP22, TEP1, USP21, KCTD10, WDFY1, ATG3, MARCHF6, HIC1, UBE2E3, RNF148, KLHL15, RNF167, MYSM1, WRAP53, FBXO33, RNF151, OTUB1, UBE2J2, USP20, LRSAM1, USP46, TRIM72, FBXO7, DYNC2I1, FBXW11, USP37, ELOC, GNB1L, NSD2, KLHL17, BTBD2, TRIM55, FBXO3, HERC2, FBXL3, MYNN, RNF11, DMXL1, AMFR, NUP37, WDR76, PEDS1, RNF220, UBA7, RWDD3, ALG13, OSTM1, USP50, MED16, UBR4, HECTD4, TRIM28, SARS2, PEX7, TMEM183A, APAF1, USP17L27, TAF5L, USP9Y, RNF126, WDR17, CNOT4, ZBTB18, KLHL30, ANKFY1, BAZ1B, TSG101, WDR7, FBXO21, G2E3, MARCHF10, CBLL1, CFAP52, TRIM65, DCUN1D3, RNF185, ZBTB9, EIF3H, USP17L19, TLE1, BMI1, PELI1, NBEAL1, E4F1, ZSWIM2, ITCH, TRIM67, DCAF12L2, WDR49, GTF2H2C_2, MEX3A, FBXW7, NFX1, ASB1, WDR62, UBE2D1, FBXL12, KLHL24, NSMCE2, C17orf78, USP54, ZBTB4, USP17L22, HUWE1, WDHD1, RMND5B, WDR47, PHF2, UBR5, ECT2L, RNF212B, TLE2, HACE1, RNF213, BRWD1, SIAH1, USP17L25, USP16, KLHL11, PHF14, KLHL35, UBE2O, KCTD11, UBE2F, ING4, USP9X, LONRF3, TRIM50, RHOBTB1, UBE2M, ZNF598, PPWD1, STC1, FBXL16, CFAP57, BPTF, NSMCE1, ZBTB44, UBA2, ASB11, SHKBP1, RASD2, CHAF1B, UBE3B, CUL4B, TRIM36, SIAH2, MKRN3, UBE2K, POC1A, TRIM33, ARK2C, PWP2, RNF125, FBXL22, PLRG1, RCBTB2, ZBTB33, RLIM, FBXW8, ZBTB2, RCBTB1, USP34, OTUD7A, DCAF8, RTEL1, UBE2D2, USP17L28, KBTBD2, DCAF5, KDM5B, RNF215, KAT2B, ZBTB24, PIAS3, TRIM54, USP17L2, WDR77, USP39, USP14, BAP1, DCAF10, FBXO6, CBLB, UBE2U, CUL2, HERC5, PHF7, MIB2, ASB12, ZBTB46, WDR20, THOC6, HIC2, ZC3HC1, USP25, USP8, TBL2, CUL4A, MLST8, UBR1, OTUD3, ZBTB35, KMT2A, NACC1, DCAF12, SNRNP40, ANAPC10, CORO2A, DCAF8L2, WDR75, RNF216, WDR5, SH3RF1, DCAF8L1, TRIM7, USP29, RNF122, FBXW10, KLHL5, EML1, BFAR, LONRF1, UFL1, INTS12, FBXO38, RBBP6, MNAT1, ANAPC5, WDR83, DNAI4, RNF181, VCPIP1, FBH1, USP17L15, RNF175, KLHL27, SENP6, EIF3F, UBE2C, ZBTB7B, USP40, CUL3, ATG7, OTUD7B, EIF3I, CHD5, WDTC1, MAP3K1, RNF138, ARIH2, RBBP4, RNF225, ZNRF2, WDR11, STAMBPL1, USP24, USP48, EML5, UBA5, STRN, KLHL33, KLHL38, TRIM24, USP7, IRF2BP1, PHF1, TAF1D, SYTL4, HECTD3, USP27X, UBR7, NSD3, RNF32, OTUD6A, ZBTB16, RING1, RNF123, RNF214, RNF13, USP45, UFSP2, TRIM6-TRIM34, EIPR1, DENND3, RMND5A, UEVLD, TRIM22, TRIM15, UBE2D4, UPF1, HIRA, RNF112, SMURF2, KLHL2, IFT122, DCUN1D1, CDC40, HERC3, ZFAND6, FBXO28, TRIM43, BRAP, FUS, ZBTB7A, PIK3R4, TRIM26, FBXO16, PATZ1, KBTBD11, RNF223, WDR70, WDR27, MYLIP, WDR87, CORO7, MID1, ZBTB8B, ASB15, FBXO15, UTP15, NUP43, UFD1, C10orf90, TBL1Y, CFAP251, DCAF6, CDC27, UHRF1, ZBTB32, LLGL1, UBE2E1, KLHL23, UBE2R2, ASB13, USP33, DTX3, COPB2, STAMBP, HOXB4, UBE4A, FANCL, BOP1, RAD18, BTBD17, WDR18, PDZRN4, GTF3C2, FBXL18, USP11, KCTD7, DCUN1D5, PELI2, SENP5, CGRRF1, RNF146, ASB18, TRIM49, SEH1L, BTBD16, MARCHF7, CACUL1, RAE1, RNF121, FBXO8, SF3B3, PELI3, LRR1, UCHL3, RNF34, TBL1XR1, TRIM27, DEF8, KEAP1, FBXO48, KLHL7, KLHL40, CHD3, DCAF15, RNF135, HERC6, FBXL13, WDR33, MARCHF2, USP4, MARCHF11, ZBTB20, TRAF2, UBE2V2, ZBTB6, GNB5, ASB14
Column: sph006172411st1.xlsx-UPS_library_vs_combined_UPS-supplementary_data_1_The_UPS_library_compared_to_the_in_silico_human_UPS_database_corresponding_to_the_combined_UUCD-DuDe_databases

Genes (549): TRAF3IP2, FEM1C, RNF125, RNF14, USP36, SPOP, UEVLD, PAN2, ZBTB43, KBTBD2, USP18, FBXO15, RNF141, TRIM25, KCNRG, RNF138, OTUD6A, TRAF3, TRAF6, DCAF4L2, ZBTB5, FBXL18, FBXO30, MYNN, USP28, UNKL, DCAF12, ASB11, ATXN3, KLHL13, CUL5, ECPAS, DTX3L, KBTBD7, RAB40C, USP47, GLMN, USP21, RNF182, USP22, ATG7, KEAP1, FANCC, RNF44, TRIM56, MDM4, USP44, RNF181, ZBTB44, KLHL29, UBE2J1, ASB7, PSMD14, ZBTB48, FBXO7, RNF5, RNF31, DCAF16, FBXO34, KLHL31, MARCHF10, FBXO9, TAX1BP1, KLHL35, RC3H2, FBXW10, USP10, UBE2V2, KLHL28, NHLRC1, SYVN1, USPL1, FBXL6, TRIM48, ASB8, RNF146, NDFIP2, ZBTB1, UBE2R2, FBXL8, KLHL10, FBXO2, MYLIP, ZBTB10, BRIP1, RNF126, TRIM11, ITCH, RNF7, SKP2, PHF7, TRIM47, SKP1, UBE2T, ARIH1, XIAP, ANAPC1, TLE3, RAB40A, FBXL17, TRAF4, TNFAIP3, USP5, UBE2Z, ELOB, KLHL6, RNF212, RNF8, UBOX5, RNF150, BCL6, KLHL3, FANCD2, FBXO21, USP35, TRIM50, FBXW4, USP16, SIAH1, UBE2A, COPS7A, ARIH2, UBE2U, HECTD3, TRIM69, ZBTB35, KLHL18, ZBTB39, SOCS5, PCGF1, ZBTB37, FBXL2, DCAF10, TRIM26, DTX3, PML, SHKBP1, EED, RABGEF1, RNFT1, ZBTB25, MARCHF8, RBBP6, USP7, HERC4, UCHL5, NEURL1, BFAR, BTBD18, ZNF219, MGRN1, TRAIP, NACC1, ASB6, KCTD6, KLHL34, UBE2H, ANAPC10, UFM1, DCAF5, USP46, KLHL12, RHOBTB1, TRIM15, USP15, TRIM72, ZFAND4, ABRAXAS2, MED8, SPSB1, SLX4, UBE2W, FBXO5, FANCF, MARCHF3, KLHL9, ABTB1, MKRN2, ANAPC7, BABAM2, FBXO27, CBLL2, UCHL3, COPS5, LRSAM1, SH3RF1, DCAF7, USP30, RNF43, BTBD10, UBE2G1, TRIM54, RNF115, GMCL1, UBL4A, TRIM23, TRIM22, TRIM51, FBXL7, NSMCE1, NAE1, CDH1, MID1, UBE2I, ZBTB21, USP26, USP3, ASB10, RNF180, UBL7, GNB2, RNF170, RNF168, ASB17, VHL, ZBTB26, CDC16, MARCHF5, UBE2G2, RFWD3, UBE2F, RWDD3, RNF111, FBXO16, RAB40AL, PHC2, FBXO6, RLIM, SPSB2, ZNF598, USP20, BRCC3, RNF186, RHOBTB3, G2E3, RNF25, FBXO24, ASB2, UBE3A, RNF135, SH3RF2, TRIM42, ASB13, YOD1, FANCG, ARMC5, NDFIP1, FBXO25, PSMD2, HSP90B1, RNF19B, UBE2O, UBE2V1, FBXL14, CDC23, FBXO40, KLHL26, LNX2, BTBD8, KLHL17, RNF10, RNF133, USP25, UBB, HERC3, WWP1, RNF11, RNF32, RCHY1, DCAF4, PCGF5, RCBTB2, TRIM35, BIRC2, TRIM21, UBTD2, ASB4, ASB16, USP8, RNF113A, USP1, KLHL20, KLHL40, RSPRY1, RNF20, KLHL4, JOSD2, RNF152, TRIM61, FBXO3, DCAF8, ZBTB9, FBXO39, ZFAND5, ASB14, KLHL14, GAN, ECT2L, UBE2S, KBTBD4, ZNRF4, TRIM9, ZFTRAF1, OTUD6B, KLHL21, FBXL15, TRIM74, PJA1, DDB2, TRIM38, UBE2D1, KLHL23, TRIM41, RNF213, RNF40, LONRF1, FBXO38, RING1, FBXO4, SOCS3, FBXL19, FBXL12, ZBTB16, FBXO42, ZBTB6, ZBTB38, FBXO11, UBE2M, WWP2, USP32, TNFAIP1, FBXO33, PDZRN4, HERC6, SPSB3, FANCA, LNX1, SOCS2, USP12, UFC1, FBXO48, CUL2, TRIM43, BRCA1, KLHL32, UBE2L6, FBXW12, USP33, WDR82, PCBP2, LONRF3, TRIM10, SOCS4, TRAF5, RCBTB1, FBXO32, RBX1, ZBTB20, UBAC1, UBE2Q2, USP37, ZBTB45, RAB40B, ZBTB24, FBXO10, RNF103, FANCE, BIRC7, TRIM4, RNF2, KLHL25, USP53, RNF167, BCL6B, UBR2, RNF185, FBXO28, ABTB2, RNF6, BTRC, TRIM62, BAP1, FBXO44, RNF151, FBXW7, TRIM13, USP11, MSL2, USP29, FBXL3, RNF41, RNF214, KLHL2, SOCS6, UBE2B, FANCL, CNOT4, TRAF1, RFPL3, ANAPC16, CDC20, RNF208, TRIM32, USP49, LZTR1, DCAF12L1, TRIM2, ASB3, RNF145, RIPK1, SMURF2, WDTC1, PATZ1, FAAP24, SPOPL, CUL3, OTUD3, UFD1, USP14, RNF19A, FBXL20, UBE3C, TRIM55, ASB5, BTBD1, TRIM49, UBE2E3, RNF130, RNF144B, RNF26, CDC27, RHOBTB2, KBTBD3, IQUB, ZBTB22, ZNRF1, TRIM59, DTL, TRIM28, ANAPC11, LONRF2, CDC26, TRIM36, CUL4B, AIMP2, RNF34, MNAT1, TBL1X, RNFT2, FBXL5, POMP, BTBD9, RNF24, TRIM60, TRIM39, CGRRF1, ANAPC5, ZBTB49, PCGF6, ANAPC13, OTUB1, FBXL4, PSMA8, FANCB, KLHL15, BTBD16, FANCM, ERCC8, BMI1, TRAF2, KLHL22, RNF166, TRIM5, UBA5, TRIML1, CUL4A, OTUB2, RNF144A, MARCHF2, FBXL13, AREL1, ZBTB14, FBXW11, USP48, MKRN3, BABAM1, ZBTB12, OTUD4, RNF38, KCTD5, JOSD1, TRIM27, TRIM52, DZIP3, DTX1, UBE2K, TRIM37, FBXL16, BTBD6, ZBTB18, MDM2, TRIM24, RNF13, TRIM17, PJA2, KCTD21, ATXN7L3, ZSWIM2, DCAF15, LRR1, USP4, RNF175, UBE3B, USP39, KCTD13, RNF148, ZBTB42, SIAH2, MPND, UBD, STAMBP, UBE2D3, USP42, DTX4, ZBTB32, DDB1, DCAF4L1, ZBTB8A, UBA3, USP38, BIRC3, COP1, RNF114, FBXO22, RNF139, KLHL11, RFFL, ABRAXAS1, ASB9, SAE1, USP19, STAMBPL1, UCHL1, ENC1, KLHL1, HECW1, DCAF11, USP54, BACH1
Column: sph006172411st1.xlsx-UPS_library_vs_combined_UPS-Unnamed_7

Genes (83): FANCD2, DCAF10, RNF175, DBH, LRRC28, SPSB2, SH3RF2, DCAF5, PCGF1, ASB14, RFFL, KCTD13, RNF114, APOOL, RNF111, TRIM74, KCTD17, RNF144A, NXF1, RNF151, MARCHF2, MARCHF8, KLHL3, RUVBL2, PCGF6, TRIM31, ASB8, ZBTB49, ZBTB38, MNAT1, FBXW4, FBXL12, ERCC8, KCTD1, GYPA, CGRRF1, OTUD6B, TNFAIP3, KCTD6, RAB40B, RNF7, NFE2L1, PTGES3, RNF130, TRIM69, NSMCE1, FBXO6, UGT3A1, RCHY1, TRIM52, ASB9, SOCS6, SPOPL, DCAF7, RNFT1, RFPL3, RNF113A, GSTT1, TNFAIP1, GNB2, KCNRG, ASB17, RNF138, UNKL, FBXO44, CNTN2, KPNA2, RNF126, RAB40AL, FBXL15, PCGF5, BMI1, NUP50, SIAH1, NXPH1, KCTD4, RNF144B, FBXL18, RNF32, RNF150, RAB40A, DPYSL2, FBXO25
Column: sph006172411st3.xlsx-EXP1-Unnamed_1

Genes (79): KLHL14, TRIM55, CDC20, USP48, KLHL17, NXF1, UGT3A1, DDB2, RABGEF1, RUVBL2, MYLIP, ARIH2, RNF26, RING1, DCAF4, ASB10, NXPH1, ASB6, TRIM43, RNF166, TRIM17, ZBTB26, FBXL14, KCTD9, KCTD16, BIRC7, GYPA, FBXO9, DCAF4L2, TRIM15, ZBTB37, RC3H2, FBXL2, TRIM60, GSTT1, TRIM49, ZBTB14, ASB7, NFE2L1, BFAR, NUP50, FBXO15, ASB4, RNF38, KPNA2, RNF8, SOCS4, DPYSL2, USP25, FBXO2, ZBTB9, FBXW12, DBH, DTX3, LRRC28, PHF7, TRIM31, TRIM10, RCHY1, ZBTB43, FBXO5, TRIM13, BTBD1, ZBTB6, CNTN2, PTGES3, RNF180, TRIM39, RNF14, DCAF15, ABTB1, CBLL2, TRIM4, FBXO44, FBXL20, RNF133, NHLRC1, APOOL, RNF115
Column: sph006172411st3.xlsx-EXP2-Unnamed_1

Genes (86): KLHL28, TLE3, BACH1, FBXO3, DBH, KLHL34, LNX2, KLHL22, DTX4, NXF1, TRAF2, RCBTB2, ASB2, GSTT1, ZBTB20, HECTD3, FANCG, KPNA2, TRIM23, TRAF1, GMCL1, ENC1, TRIM27, RNF214, MGRN1, PJA2, DCAF8, CDC23, KLHL6, RHOBTB3, FBXL5, KLHL40, RFWD3, KLHL12, PTGES3, TRIM32, GAN, LGALS3BP, CDC16, BTBD9, SOCS5, FBXO40, KBTBD7, USP22, DCAF15, RLIM, KLHL15, RHOBTB1, NUP50, BIRC2, KBTBD4, FANCM, ZBTB35, KBTBD3, ZSWIM2, TRIM41, ZBTB18, PHIP, UBOX5, ASB3, FBXO30, BTRC, FBXO24, APOOL, MAPK9, CNTN2, RUVBL2, USP3, KLHL26, BRCA1, KLHL2, LZTR1, DPYSL2, LRRC28, TRIM9, RNF41, RNF6, RNF19B, GYPA, DTX3L, RSPRY1, MID1, LNX1, RNF145, CUL3, FBXW11
Column: sph006172411st3.xlsx-EXP3-Unnamed_1

Genes (79): RUVBL2, ZBTB5, USP7, FBXO38, RBX1, ASB13, SPSB1, RNF152, CUL4A, CDC26, GYPA, NXF1, UGT3A1, USP18, COPS5, FBXL13, USP49, LNX1, KCTD14, STAMBPL1, CDH1, BABAM1, OTUD6B, ATXN3, PTGES3, ASB6, TRIM2, KLHL10, TRIM28, NXPH1, FBXO32, LRRC28, KPNA2, USP5, BTBD1, DBH, SPOP, TRIM26, EED, KCTD7, XIAP, APOOL, POMP, GSTT1, TRAF1, DPYSL2, JOSD2, TRIM6, CNTN2, WWP2, USP1, ITCH, USP11, USP46, USPL1, NUP50, CUL3, TRIM36, FBXW10, CBLL2, DCAF12L1, WDTC1, TAX1BP1, ANAPC11, RNF125, USP28, ZFAND5, USP20, FBXO28, USP25, TRIM61, UBE2T, TRAF6, G2E3, ZNF598, KCTD21, OTUD6A, USP32, RAG1
Column: sph006172411st3.xlsx-EXP4-Unnamed_1

Genes (85): FBXW12, FBXO21, GYPA, CNTN2, ZBTB12, MSL2, FBXL7, UGT3A1, FBXL4, DZIP3, SHKBP1, DCAF4L1, DCAF12, TRIM50, RCBTB1, BCL6B, FBXO7, NXF1, SPSB3, BTBD6, ZBTB25, SMURF2, ASB16, SKP2, DCAF11, APOOL, ZBTB39, RNF139, FBXO16, PATZ1, KLHL29, RNF146, KLHL18, CNOT4, SOCS3, KLHL9, BCL6, FBXL15, TRIM3, FBXL16, GSTT1, RAB40C, GLMN, FANCB, USP42, KPNA2, ABTB2, COP1, FANCE, LRRC28, TRIM27, FBXO10, LONRF1, ECT2L, TRAF2, FANCC, DPYSL2, FBXL17, KLHL31, BTBD18, DBH, ZBTB42, RNF13, RUVBL2, ARIH1, ZNRF4, KCTD3, PCGF6, NUP50, BTBD8, KLHL11, RHOBTB2, FBXL3, NACC1, RNF43, CDC20, ZNRF1, RNF44, PTGES3, USP4, TRIM5, NXPH1, FBXL19, TRIM28, RNF212
Column: sph006172411st3.xlsx-EXP5-Unnamed_1

Genes (80): SYVN1, RNF182, ANAPC5, SIAH1, NXF1, TRIM72, NXPH1, KLHL13, TRIM47, TRAF4, DBH, ASB5, TRAF3, KBTBD2, CNTN2, BIRC3, MKRN3, ZBTB8A, TRIM22, ZBTB1, RNF10, JOSD1, ZBTB32, FBXO39, FBXO38, TRIM21, FAAP24, UGT3A1, RNF168, ZFTRAF1, KLHL25, LONRF3, APOOL, ZBTB45, FBXL18, RNF32, FANCL, KCTD5, NFE2L1, KLHL23, MARCHF3, FANCA, TRAF2, LRRC28, USP15, ASB11, MED8, KCTD8, NEURL1, CDC16, RNF135, GSTT1, TRAF5, RNF208, ELOB, RNF213, KCTD17, ASB9, DPYSL2, RNF2, TRIM42, MPND, RNF103, USP2, MKRN2, PTGES3, NUP50, KEAP1, KLHL32, FANCF, ZBTB16, BRCC3, MYNN, RNF34, CDC20, RNFT2, RUVBL2, GYPA, FBXO48, FBXO22
Column: sph006172411st3.xlsx-EXP6-Unnamed_1

Genes (84): TRIM41, RBBP6, USP15, TRIM11, NFE2L1, USP4, APOOL, RNF19A, KLHL28, UGT3A1, BTBD16, LRSAM1, RUVBL2, TRIM24, TRIM35, ANAPC16, RNF167, ZNF219, DCAF16, SH3RF2, TNFAIP3, USP47, BCL6, CDC27, TRIM56, LONRF2, PTGES3, USP29, KLHL35, PCGF5, FBXO34, NXF1, DCAF10, USP26, PML, FBXO42, NXPH1, DPYSL2, DCAF8, ANAPC5, LRRC28, RNF5, USP8, SKP1, USP19, KLHL1, ANAPC13, TRIM37, KCTD3, WDR82, RNF11, DBH, ZBTB48, DTX1, KCTD5, USP10, RNF141, VHL, DTL, FBXO11, FBXW7, RNF24, ZBTB10, TRIM48, USP54, FBXL6, CNTN2, PDZRN4, MDM4, GYPA, KCTD19, FAAP24, FBXO27, KLHL20, PSMD14, BRCA1, NUP50, ANAPC1, GSTT1, SPSB3, ARMC5, RNF185, KLHL4, KPNA2
Column: sph006172411st3.xlsx-EXP7-Unnamed_1

Genes (74): USP30, USP32, USP48, NXF1, UCHL5, BAP1, USP12, UBE2H, USP53, RUVBL2, UCHL3, USP44, UGT3A1, UBE2D3, USP20, USP16, USP15, USP28, UBE2Z, WWP1, DPYSL2, UBE2G1, UBE2L6, UBE2A, UBE2S, WWP2, UFD1, UBE2V2, GYPA, ZFAND4, USP38, GSTT1, RNF111, UBL4A, USP39, PTGES3, UBE2E3, UBE2T, KPNA2, UBA3, UBE2V1, PAN2, UBE2O, UBE2W, UBE2Q2, UBE2J1, UEVLD, NXPH1, USP14, OTUB1, UBE3B, DBH, NFE2L1, IQUB, USP1, UBE2G2, OTUB2, LRRC28, CNTN2, USP25, MKRN2, UBR2, UBOX5, UBE2B, MKRN3, APOOL, UBE2Q1, USP37, USP36, UBE3A, UBE2D4, NUP50, USP10, USP49
Column: sph006172411st3.xlsx-EXP8-Unnamed_1

Genes (73): RNF8, ZNRF1, PSMD14, UBE2A, HERC3, RAB11A, UBE2V1, RNF25, USP5, TRAF3IP2, GSTT1, UBE2F, NXPH1, NXF1, RNF111, RNF40, NUP62, CUL5, HERC4, RNF125, NPM1, PTGES3, RING1, DBH, TRAF1, RNF103, RNF31, MGRN1, UFC1, RNF7, DDX5, RNF139, BRCA1, NFE2L1, KPNA2, USP33, CUL4B, RNF133, PSMD2, RCHY1, RBX1, HERPUD1, UBE2R2, RNF13, NUP50, RNF138, UGT3A1, RNF2, CNTN2, ATG7, RLIM, RNF41, RNF34, GYPA, MARCHF5, RUVBL2, UBD, DDB2, UBE2Q2, MKRN3, UBA5, DPYSL2, PJA2, RNF5, UBE2M, RFFL, LRRC28, APOOL, UBL7, UBE2D1, HERC6, RNF144A, USP25
Column: sph006172411st3.xlsx-EXP9-Unnamed_1

Genes (47): DDB1, RNF186, ANAPC10, RAB11A, NFE2L1, RUVBL2, KPNA2, UFM1, DTL, ZBTB24, SH3RF1, PJA1, FBXL8, RNF25, UBE3C, UBTD2, SIAH2, ANAPC7, DPYSL2, APOOL, TBL1X, SOCS2, CNTN2, DDX5, RNF181, KCTD15, RNF40, UCHL1, USP21, NUP50, NPM1, NXPH1, RNF7, GSTT1, UGT3A1, LRRC28, NXF1, ZBTB49, GYPA, TRIM62, RNF170, PTGES3, DBH, TRIM49, RNF20, ZBTB22, TRAF1
Column: sph006172411st3.xlsx-EXP10-Unnamed_1

Genes (34): EEF1AKMT3, UGT3A1, NXPH1, ABRAXAS2, GSTT1, ECPAS, DBH, CNTN2, PSMD2, KLHL28, APOOL, COPS7A, NFE2L1, PHC2, TRAF1, RUVBL2, PSMA8, RAB11A, NUP50, RIPK1, FEM1C, MMP12, HSP90B1, GNB2, PTGES3, KPNA2, NXF1, DDX5, NPM1, NUP62, LRRC28, UBAC1, PCBP2, DPYSL2
Column: sph006172411st3.xlsx-EXP12-Unnamed_1

Genes (79): TRAF3IP2, FBXL18, TRIM21, KLHL40, BTBD6, TRIM52, FBXL3, VHL, CDC16, GLMN, PAN2, TRAF6, USP26, FAAP24, RNF10, PSMD2, RNF111, ZBTB24, ZBTB14, TRAF5, ZBTB10, TRIM32, RNF40, CUL4B, BTRC, CDC20, MARCHF10, USP28, TRIM15, PDZRN4, FBXO21, RAB40B, ASB6, DCAF4, TRIM3, DCAF12L1, DCAF7, ABTB2, FBXL19, ASB2, DDB1, TRIM69, PHC2, MPND, ATXN3, ZBTB48, PML, DCAF4L2, DCAF5, UFD1, ASB4, LZTR1, RNF34, ZBTB43, GNB2, NEURL1, OTUD6A, UBB, TRIM4, DCAF4L1, TRAF2, FBXO44, FBXL12, BCL6B, TNFAIP3, USP25, PATZ1, RIPK1, MGRN1, BAP1, OTUB1, ASB10, KCTD13, DCAF11, FBXO2, FBXW11, RNF25, KLHL34, ZBTB20
Column: sph006172411st3.xlsx-liste_of_selected_factors-Unnamed_1

Genes (18): PTGES3, UGT3A1, NUP62, CNTN2, RAB11A, RUVBL2, DBH, LRRC28, NUP50, CACNG7, DDX3X, NPM1, GSTT1, GYPA, DPYSL2, NXPH1, DDX5, KPNA1
Column: sph006172411st2.xlsx-Ren-Unnamed_1

Genes (40): ZBTB14, RIPK1, TRAF3IP2, USP28, SLX4, ABTB2, RNF10, DCAF11, MGRN1, PATZ1, TRIM15, OTUD6A, MPND, PHC2, RNF34, ASB4, KLHL34, TRAF6, OTUB1, FBXO21, FBXO44, ATXN3, PAN2, PDZRN4, MARCHF10, TRIM32, ASB10, FBXL19, RNF40, PSMD2, ZBTB20, BTBD6, TRAF5, DCAF12L1, TRAF2, USP25, TRIM21, VHL, DDB1, BTRC
Column: sph006172411st5.xlsx-siRNA_UPS_depletion-supplementary_table_5_Relative_viral_titers_produced_upon_si-RNA_mediated_depletion_of_the_UPS_factors

Genes (40): BTBD6, OTUD6A, DDB1, ABTB2, OTUB1, PSMD2, TRIM15, VHL, FBXL19, TRAF2, TRAF5, TRAF3IP2, MGRN1, KLHL40, PATZ1, RIPK1, ZBTB20, FBXO44, RNF34, USP28, TRIM32, ATXN3, TRAF6, USP25, DCAF11, RNF40, DCAF12L1, ASB4, FBXO21, MPND, PHC2, PAN2, PDZRN4, KLHL34, RNF10, TRIM21, ASB10, BTRC, ZBTB14, MARCHF10
Column: sph006172411st6.xlsx-domains-supplementary_table_6_Protein_domains_found_in_the_UPS_factors_validated_for_their_interaction_with_PB2_and_representativity_of_the_UPS_PB2_targets

Paper: PMC5700371
